Paper: PMC7577233
Gene lists read by software from the paper's tables and supplementary files (Rummagene). Names were converted to human gene symbols, whatever the organism studied; row order is not kept.

Column: CTI2-9-e1200-s001.docx-1-Marker
Caption: to PRAME‐derived peptide mixture and incubated with cytokine array. This showed increased levels of Th**1**  Click here for additional data file
Genes (15): CCR4, CCR6, CCR7, CD27, CD4, CD40LG, CD8A, CXCR3, DNA2, ENTPD1, IL2RB, IL7R, SELL, TNFRSF4, TNFRSF9
